Source: Rummagene, which extracts columns of genes from supplementary tables. Genes are given as human symbols even where the study used another organism, and not in the table's order.

Genes (1414): DST TMED9 COL1A2 RPL6 GIPC1 RARRES2 ATP6V1G1 AIP PPP2R1A EBPL PLEKHJ1 JPT1 SRGN IGFBP7 TMOD1 ARHGEF9 UBE2M HSP90B1 ACTA2 MAOA PSMA1 PRXL2A HIKESHI MEF2A SCP2 STAG2 EIF1 RTL8C SH3BGRL MRPL13 BCAP29 RACK1 TRAPPC1 CREBRF IDH2 SYNE1 CCDC3 HSPE1 UBE2N YWHAQ FTH1 NMB MYO1E GHITM UBE2L6 SMIM12 HOXB4 GTF2A2 SUCLG1 BRK1 COMMD6 VBP1 PPP1R14B OSTC DNAJC1 COPS8 AP3S1 WDR1 PLK2 NENF SBDS EI24 PRELP ATP5F1D CLIC1 POLR2C POLR2K SEM1 PPP1CA DNAJB6 GDF7 RERG TMEM50B IDI1 SLC25A6 COA4 KRT7 VAPA BGN ARPC5 H4C3 FADS2 RPS7 ATP5ME RPL32 HLA-DRA CALM2 NR2F2 SSPN RPL35 MAT2A RHEB ADH1B SON ALDH1B1 FHL1 FKBP1A SLC39A1 SDHD CBX6 COA3 RBM3 CRIP1 PRDX3 PCYOX1 RASL12 GPC3 OST4 SARAF ARPC1A VKORC1 SSU72 RORA OLFML3 SMTN ANXA5 ARPC4 S100A6 UBB CBX5 MAF1 NIPSNAP2 STOM RPLP0 GNG12 FAM13B BCAM COL3A1 GSG1L IGFBP5 TIMP3 BTG2 ESD SFT2D2 CLDND1 ELOVL1 B4GALT1 ATP5PO GLRX DPYSL2 TAGLN2 TNC CD82 CNTN4 GSTK1 HSDL2 DMPK RPS27A HNRNPH2 TM2D1 STEAP4 ECH1 UBA52 CAPZA1 FGF1 PTN ROCK1 IFI35 CDK2AP2 FAM107B NUTF2 COMMD7 PCDH10 SPECC1 BCAP31 LTBP1 SYT11 RPS26 CD63 RPL23A RPL13A NBDY TXNRD1 FTL C11orf96 EIF3D OS9 COLEC12 TC2N FAM13C HRH1 CCDC107 RPL18 PSMA7 GTF3C6 ASPN MDH2 POSTN SF3B5 NDUFA9 SNX2 KRT8 ANXA11 PRRX2 MOB4 EIF5A ADIRF LGALS3BP PSMB2 MAPK1IP1L CNBP RTRAF ZFAND5 MAPRE1 CHMP4A NEU1 PDLIM3 LTBR SNCG EEF2 HAPLN3 NPM1 MYOF DNAJB11 LAMTOR1 MRPS7 KLF2 ZFYVE21 CDKN2A TMX4 CA5B COL1A1 UQCRFS1 UBE2L3 HSD17B12 SEC11A TNS1 ERP29 LIMS1 HIBCH RASL11A RPL14 HIGD1A MANBAL IGFBP6 CTDSP1 PLCG2 CDV3 CTHRC1 H3-3A PLTP GLO1 MT1E ZNF385D LGMN EFEMP1 DYNLL1 CCT8 DBI BANF1 HCFC1R1 CYTL1 ARPC3 RPS25 MSRB3 FIBP ARHGAP10 GAS6 CSPG4 HSPB6 LRRC17 PSMG2 RPL29 MICOS10 MT-CYB ANGPT1 HSPB8 PSIP1 DDT FOXO1 KRT18 FUNDC2 CD164 TRIM38 EIF4A1 RPS2 LRMDA CDH13 APP COL4A2 IRS2 TFPI2 HSPA1A MLF2 TPGS1 RPL8 MORF4L2 CAVIN1 HIP1 NTF3 EHD1 TNFRSF1A GDF15 CAVIN3 TFG CYCS FAM234A MAP3K20 TBCB PSMB5 GOLM2 ATP5F1B ACTB GLS CAP1 ECI1 FILIP1L C1QC TNFRSF12A GBE1 BCAR1 HLA-B CAB39L GUK1 NECTIN2 YBX1 ZNHIT6 CTSB ATP5PF KRT17 MTFR1L SOX4 CALM1 C5orf15 ARPC2 WSB2 LAMC1 FLOT1 ECM1 NDUFS5 GRIA2 TOMM7 CFL2 TP53I11 GLRX3 CYSTM1 EEF1A1 PDK2 CST3 SLX9 CDO1 EIF3E EMC7 TMED2 RNF167 COXFA4 ID1 UQCRC2 H2AJ SMIM3 PLSCR4 PDHB MTX2 RGCC ASAH1 ST6GALNAC4 PRRX1 SFRP4 NACA SELENOM RHOU MICOS13 CCT7 PPP1R11 ABLIM1 CRISPLD1 LAPTM4A OAT DUSP1 CHMP5 UBC ATP5PB TXNIP CRYAB CCT5 DAZAP2 ZDHHC4 ZYX BTF3 XBP1 TMSB4X CCN2 SKP1 METTL9 NDUFB1 ARHGDIB S100A13 TYROBP RPS15A ACTR10 ARLN MT-ND4 KCNK15 CPED1 STING1 DHRS4L2 ANKRD35 MVD FKBP8 TCEAL9 ADSS1 FGL2 SERPINB6 COL4A4 PSMA4 PIGP DSEL SIVA1 NNMT ITM2B MTDH IGFBP3 ENPP2 EIF3F RAP1B ARF4 LHFPL6 PRDX1 STK17B LRRC32 ALDH3A2 TRIAP1 SDHC SDC4 SCOC TM9SF3 CXXC5 NDUFA13 CALU SNX3 JAK2 SKAP2 CHCHD2 KCNK17 SLC25A4 FOXC2 MMP2 TNS3 FGF2 TIMP2 NFIX HK1 RHOC POLR2G LDOC1 RPL15 SDF2L1 RSU1 EMP2 TPM4 PSMB6 RPS18 NDUFB8 DYNC1I2 MT-CO1 FDFT1 PSMD7 ERBB4 CFL1 RAP1A B2M DUSP3 RPL26 GTF2H5 SLC25A5 OSMR RGS4 RFTN1 AKR1C2 TIMM17A CNPY2 TIMMDC1 CIRBP PDLIM7 CSRP1 PDE4D PSMB8 FBXW5 PEF1 RPL28 SERPINH1 CTSL ATP5F1E POLR2F HSPD1 DYNLRB1 PDGFC ADD3 PSMA5 TMT1A SMAD9 MTUS2 XRCC6 NANS HSPA8 TRAK2 CIAO2B COMT ACTC1 NOP10 RNASE1 BSG POLD2 RPL19 RASSF3 CLU VEGFB HSPB2 CD68 PRMT1 NDUFB11 HRCT1 CCDC80 RPS3A TUBB2A ZFP36L1 RPS4Y1 GPM6B MSMO1 EDIL3 FADS1 VDAC3 LIMCH1 SORBS2 DDX3X NOX4 SLC14A1 DPT MT-ATP8 SAP18 PXDC1 PTPRA PPIB LGR6 ACTG2 C1QA TERF2IP LMCD1 ITGA11 RPS10 RAD23A RANBP1 AXL ATP5MG CUTA PFDN5 ERH SELENOT SCAMP2 THRA DEK EIF4E GRN FHL5 MAGED2 MYL12A TMEM59 RPL18A SLC40A1 RCN1 GPX4 RPS29 RNF24 ITPRID2 RPL27A ATP5MC2 PARM1 SHISA5 SCG2 ARF1 GMDS TBCA ACOT9 NDUFA12 WBP2 DHX29 CRIM1 LSM1 RRAS COX5B FAM3C SEC23A COL21A1 ACBD3 PLPP1 CCNC TUBB6 HOXB2 EFEMP2 CDS2 RPS24 APMAP TAF9 PROCR RPL3 EBP SPCS2 GJA5 TRMT112 SNRPB FRY TMEM50A FAU CAPZB INSIG2 FABP3 TIMP1 RNASEH2B TCF4 SLC26A2 SELENOP LMAN2 YBX3 KHDRBS1 PCSK7 ABTB1 SRPX RPS5 MRPL18 MGP IER3 RHOG SRSF2 MSRB1 RPS17 ITGA8 FADS3 CAMTA1 SCRN1 CTDSPL SDCBP PFN1 NEDD8 PPM1K RPSA RERGL GTF2I GNAI3 ZNF704 RAB5C CAV1 MTCH1 RPS9 CNN2 ID3 SELENOF NBEAL1 TCP1 MYL6 INSR SLC44A2 TALDO1 SUB1 CALM3 PREX1 COX6A1 PPP1R12A STX12 RNF115 GALNT15 CCN5 SH3BGR SPTSSA TEAD3 GLIPR2 ITM2A CSTB MAP3K7CL CHMP4C PSMD13 CDH11 PHB1 LSM10 HEXA MXRA8 QSOX1 ENSA CD74 KCNA5 DERL2 MYLIP PSMC1 DYNLT3 PNRC2 A4GALT SURF4 PRKAG1 NDUFS7 TNFRSF11B COL14A1 EDF1 KCNMB1 FDPS WTIP IL11RA VASN DGUOK NCOA7 COPZ1 MT-ND4L JUN PSMB7 PPIC ELP5 RBMS3 CPE RPL36AL TPT1 RPL24 HAND2 HSPA5 LPP STX8 ARHGDIA NDFIP1 PSMD2 SEC61G SLIT3 IFITM3 GNG5 FLNC PPP1R14A HOXA4 PPDPF CTSF EIF3I PHLDA2 NUDC H1-4 MYO1D OGN MYL12B FMOD SEC61B RCN2 KIF5B RASSF8 NPTN PDIA4 SGCA RPL9 RPL4 PALLD TUBA1B CEBPD TMEM11 PFKL EIF1AX RPL10A TMED3 CARD19 PKM TPM1 FMO2 MAP1LC3A KDELR2 ANKRD37 STOML2 INSIG1 TRAPPC4 FOS NAGK ANXA6 ACTN4 AHNAK SF3B6 BST2 COMMD1 H3-3B TUBA1A ARPP21 TRIR ZFP36L2 CCDC146 KLHDC3 INMT SMIM30 COL6A2 CTNNB1 SAP30 PCOLCE PTP4A3 NOTCH3 SPATS2L ALDH1L1 RPN2 TGFBI NR4A1 RECQL TMEM123 SSBP1 CITED4 VSIR CERCAM UPF2 CLEC18A MT-CO2 TINAGL1 RAI14 HLA-A DDOST YWHAH NRGN ATRAID SAE1 VMP1 SLC20A2 AP1S2 RAB7A NUCB1 RAN TMBIM6 INHBA CST6 KIAA1143 RPS27L S100A11 UBE2B PFKP PPIA TGM2 PLD3 TMEM230 RPL11 TSG101 AQP1 UQCRB MXRA7 MT-ND6 FNTA ESAM IL13RA2 NAGLU VCP NEO1 ENPP1 SESTD1 PPP4C C1D FXYD1 OCIAD2 DRAP1 RPS19 BOD1L1 SMIM10 ITGA3 SMIM26 TMEM256 ATP5MK SYNPO2 UBA2 ZRANB2 CAPN1 SPON1 MDH1 YIPF5 TFDP2 PLAAT3 ACP1 MSRB2 SH3D19 FCGRT ATP6V0E1 MIF TPD52L2 FLNA DCTN2 BNIP2 RSL1D1 PLN ALDOC ACAN FRMD4B HSP90AB1 POLR2E METAP2 OAZ1 GXYLT2 CRELD2 PDCD4 HIF1A MCAM LRP10 ZFAND1 MPC1 S100A10 PPT1 STRAP SPAG7 PGK1 GNG11 PRELID1 ERGIC3 KALRN NPC2 SERF2 LXN MMP14 RNF181 NME4 GSTP1 ANP32A MRPL17 GLTP PSMB3 TNFSF12 ANAPC16 EIF4A2 TGFBR2 SYPL1 ETS2 RAB5IF AAMDC RPL37A DBNL PFDN2 TSTD1 IER2 KLF13 HLA-DRB1 MMP24OS P4HB CLPP PBX1 BZW1 LMNA SOST ARHGEF17 CP DESI2 PSMA2 METTL5 ANTKMT WFDC1 ECE1 RTF2 UBE2V2 RPS15 KMT2A SSR2 MAP1B CDC50A ACAA2 LDHA CHD1L PDGFD RTN3 UBE2D2 UQCR11 RTL8B PPP1R3C CD320 URI1 RBX1 SRP9 MT1M CKMT2 EPHA4 ATP5MC3 ATP1B1 RABGAP1 XRCC4 DUSP26 GSN YWHAB AKR1C1 RPL27 NDUFA11 COL6A3 BMPR1B SEC62 LASP1 STK38L HMGB1 PPP1R7 DDA1 ZFAND6 ATP5F1C ACTR3 RBP1 AKR1A1 GJA1 AKR1C3 PPP1R18 ILK PGAM1 XG PEA15 EIF3H TKT IRAG1 CALR PID1 RPS14 MANF EIF4G1 RPL13 PLOD1 CDKN1C THBS2 ITGA5 LMO3 COX7A2L APCDD1 DYNLT1 PDIA6 CD302 HSP90AA1 MEGF6 HLA-DPB1 SASH1 FKBP5 URM1 CTSD H1-2 SUMO1 NUDT22 VDAC2 VPS29 RGS2 CES1 HOXB7 YWHAE HNRNPK VPS25 REXO2 ANXA3 IFITM2 MSX1 FSTL3 NFIB ANAPC13 COL4A1 HNRNPA1 GPX3 PDIA3 PIN1 CTSA POMP CYFIP2 PSMC6 COX6B1 QKI SUN1 RRAGA MRPL20 CCT3 MMAB LDB3 SDHB LEPROT APLP2 BACE2 RALY SORBS1 PCDH11X PSMB1 IL13RA1 MALSU1 EIF1AY OSTM1 LSM3 IFT25 EIF1B YIF1A DDX3Y AP2S1 MT-CO3 DCN ADAM9 SPINT2 TMBIM1 C12orf75 ITGA7 PON2 THRB NDUFAF3 BABAM2 MYL9 CDC42EP1 TXN RGS5 KRTCAP2 NEGR1 SOD1 TMSB10 DACT3 LTBP4 PLP2 DNAJC3 PDLIM5 MYO1C EIF4H PRR13 SCRG1 FBLN1 PARL PNRC1 ENDOD1 RPL31 SGCB SLC16A3 NSMF PSMA3 ARL6IP5 PGF EMC6 SELENOK LITAF TMEM167A ACAT2 ATP6V1F ROMO1 CYBRD1 MRPL28 DKK3 ALDH1A1 ANXA2 CCT2 PDE1A PIP5K1C MGLL CTSC PDCD7 SNX7 RAB11B RAP2A ADI1 NDUFB7 TMEM47 ACTR2 RHOD ATOH8 CNN1 ANGPTL1 DSTN COX8A HNRNPR SDC2 ARL6IP4 RRAD PPFIBP1 AK4 ERG28 USP16 PKDCC UQCR10 NDUFS8 CEP126 MMADHC CYB5R3 PTTG1IP S1PR3 PLIN3 SERPING1 COX7B PCBD1 PTK2 RPS3 TXNL1 LTBP2 H2AC20 PRPSAP1 C14orf119 DAPK3 PDGFA CARHSP1 RAB1A CAV2 HSBP1 RFC1 SPRY1 PLAGL1 IDS TADA3 DHRS3 FAM32A YIPF6 NDUFB2 SESN3 ELN MYDGF MSN SLC1A5 LDHB FOXC1 PEX2 RPL37 IER3IP1 RTL8A NFE2L2 GAPDH MARVELD1 PDLIM4 ZNF503 PHPT1 MT-ATP6 CSDE1 HNRNPM THY1 ANAPC11 CISD1 TMBIM4 IQGAP1 NME3 IMPDH2 COXFA4L2 FBLIM1 POLE4 NUDT4 PTMA HNRNPF ANXA7 SQLE KCTD9 AP2M1 APRT DPY30 TPM2 ARID5A PTS LAMTOR5 HACD1 A2M UCHL1 PIK3R1 SPOP SUMO2 SCX NDUFV2 RAMP1 EIF6 BLOC1S1 NINJ1 ESYT2 LAYN PURA ATP5MF VDAC1 TUBA1C PAPSS2 EIF3L SCUBE3 LMO4 TPI1 ZBTB20 GADD45GIP1 C1orf198 CSNK2B SCARA3 CAPZA2 CARMIL1 CETN2 SFRP1 ARID5B CD151 IFI27L2 ELOC RBPMS SLC25A3 CD59 EFHD1 TCEAL4 HEBP2 GNAS EEF1E1 RPS16 IAH1 HAPLN1 CIB1 MGST3 RPL7A NDUFC2 RPL5 FOXS1 AK6 VASP FBXL5 TMED10 AR ACTN1 APBB2 ANP32B PSMD8 LAMA2 UQCC5 HMGCS1 BNIP3L EGR1 TAX1BP3 COX7A2 RAB13 PRKRA FARP1 FBLN2 SPTBN1 AUP1 XPC KCNAB1 ENO1 MYADM FRZB RPL10 NDUFB9 DDIT4 ADRM1 PSMC2 NDUFB3 PRDX4 MFGE8 DDX1 COX14 PDAP1 OSBPL9 ENG AK1 PCGF5 COL15A1 NSMCE1 TBXA2R MFAP5 DEGS1 SSR4 SLMAP ID4 CPNE1 ATP10D CSRP2 SLC29A1 KLF9 ERLEC1 ERP44 MRFAP1 C1QTNF1 CALD1 CDC42EP5 ARL2 HLA-C TSC22D1 SUGCT CLTA PTGIS SFT2D1 GCHFR VPS13A FBXW11 TOMM22 NFKBIZ MT2A CHURC1 GTF3A RARRES1 SYDE1 EMC10 C1QB TAGLN SOD3 F2R OMD DDX5 ID2 TIMM10B SREBF2 CRELD1 ITM2C PEPD IFT43 RNF19A SNU13 SELENOW PDE4DIP DEPP1 UQCRH RNF5 RNF7 C1R MGAT1 MPV17 RAB32 HSPG2 PLAAT4 PRSS23 LTAP1 MSC PHB2 NPY1R DAD1 TUBB HADH HLA-DPA1 MVP RPL30 TGFB1I1 SC5D CD14 DLGAP4 ACTG1 PDLIM1 PKD2 PLXDC2 TUBB4B MPRIP COPE SERP1 PRKG1 DNAJB4 BAX RHOA RPS6 JUND ZNF106 ADARB1 CDC42 FAAP20
Column: mmc7.xlsx-SMC_ASC_DESC-SMC_ASC_DESC_the_DEGs_between_ASC_and_DESC_Smooth_muscle_cells

Genes (643): EPN2 SQSTM1 MYL6 SELENOP COX7C PSME1 MYL12B HRAS RPS27 RHOC DNM1L RRAS CRLF1 PPP1R12A COX6A1 IL32 EHBP1L1 ECI1 LIFR ERLEC1 COL1A1 ID1 CCT2 MMP24OS SMIM10 HNRNPL PRELP RASD1 IGFBP7 KIFAP3 EGR1 CHCHD10 SRSF9 STRAP CHD3 PLAC9 SH3D19 PPP1R15A ID2 CLEC3B MYL9 CDS2 TMSB10 HNRNPF IMPDH2 EIF4G2 TLE1 METRN THRA NOL3 HSP90AA1 LDHA RPS4Y1 MBNL2 CDV3 RPS29 CLTB TMT1A PLEKHO1 IL1R1 NUDT4 S100A10 RPS10 RGS7BP LIMA1 POLR2H HNRNPH2 EDNRB BOD1L1 NDUFA1 VIM H1-10 VEGFB PROS1 RACK1 TMEM14C PRP4K BEX3 NME1 SERPINH1 STUB1 SERPINF1 ANGPTL1 JUND FARP1 RPS21 ITGA8 NCOA7 GPAT2 GRN TIMP2 ENAH RTN4 PDLIM1 IFI27L2 RPS5 GUK1 TTC3 CGGBP1 DYNLL2 FMC1 YAF2 H2AJ ARHGDIB PTMA RBBP4 PFN1 KLF13 ATP5F1B MGST3 C7 PLK2 MAOA NRGN METAP2 HGF CD36 MXRA7 AHR PSMA5 CRYAB SMARCD3 PRPH RPS6 MEOX2 ARHGAP10 GSTP1 MANF CENPX FAM162B CEBPB RPL17 C1QB CENPB GTF2I MTUS1 FKBP10 CCL21 ATP5F1D NOP56 CXCL12 HSPA1A MAFF TWIST1 ZFP36 IGFBP5 RPL10 FEZ2 TMEM47 RPS3A FXYD5 SOD3 HLA-A CD151 CCT5 SEM1 PSMB8 YTHDC1 ATP1B3 EIF3I FHL5 FOXN2 MXI1 CES1 PRMT2 PARM1 TAF10 DYNC1I2 RBIS ETS2 NAMPT NPM1 CALCRL DDX5 DDX3X ZFAND5 UBE2V1 FAM89B APOLD1 PTEN HOXB7 SIGIRR PTPRA SLC2A4RG TCEA1 PFDN1 RPL22 ID4 PSIP1 FXR1 NFIB PDE4DIP FRZB HSPA1B ASNSD1 RPL19 COPS9 TOB1 GUCY1A1 CHMP4B RPN2 IGFBP6 NTMT1 ANGPTL4 CITED2 TPM1 FAM50A PCDH9 AGTR1 IER5L SPARCL1 PIK3CA HSPB1 MT-ATP8 DSTN COX6C PLCG2 DNAJC21 CLSTN2 LGALS3BP ROMO1 SELENOW EIF3D PAWR CCND1 RCN2 NR4A2 UQCRQ PNRC2 PURA THY1 SLC25A3 FOXC1 ZEB2 MT-ND3 RGS5 NFIL3 TTLL7 ESAM LDOC1 RPL38 BTG2 RSRP1 AAK1 KRTCAP2 ARHGAP6 ETS1 MKLN1 BRD7 DPM3 NINJ1 DEPP1 H2AC20 NDUFB1 KLF2 BTF3 PPP1R14A TMEM106C PJA2 NDUFC1 COX7A1 IRF2BPL ARID5A GADD45G SLCO3A1 MTURN IFITM1 INPP5A UBA52 UBL5 CCDC3 PAFAH1B1 RPL41 SPRY1 YBX1 PNKD UBE2E2 CCT3 NACA PHLDA1 RAC1 FMO2 CCDC50 NRARP DPYSL2 MTLN SYNE1 NCS1 PTP4A3 ERH RPL15 MORF4L1 LGALS1 CAST TJP1 USP53 COL18A1 NPDC1 OST4 ZFP36L1 MYDGF TLE4 STX2 RNF145 SPAG9 CCL26 EEA1 EFHD1 FAM13C PPIB MICU1 ASXL1 PPP1R14B SKAP2 ILF2 AFF1 RPL4 BTG1 HSP90AB1 MT1X MRPL3 TGFBI SPATS2L FERMT2 AHNAK LTBP4 CCDC80 INPP4B PRDX4 PSMB3 RPL26 FOS UPF2 PEBP1 SELENOK HSPB7 RPS3 UBE2Q2 RPS28 NNMT DNAJC1 ADAMTS1 NEXN PRKAR2B PNRC1 H4C3 MFAP4 RPL29 RPL8 STOM OSBPL1A MAML2 CDKN1A FKBP1A KIAA1143 ANTKMT MXD4 SELENBP1 ALDOA CDKN1C DCN ENO1 NDUFB4 RPL34 RPL36A COL6A2 CRIP1 TRIM47 RASGRP2 CCL19 P4HB ZC2HC1A RPS17 ADGRL2 HSPA5 ARMC10 VCL GPRC5C PSMD8 C1QA DDIT4 TNS1 C11orf96 NHERF2 PLS3 SAP30 RPL36 MOB2 MT-ND4L MRPL33 RPL9 MYOZ1 KLF9 RAB8B PIK3R1 TUBA1A SRSF5 CPE TLN1 TACC1 C11orf58 CLU MIF KTN1 RCAN2 HES1 LDB3 SEC62 ANXA2 MYH10 SOX4 MBD2 KCNE4 VMP1 BTBD6 COL4A1 ZFYVE16 RCN1 UQCR11 TIMP3 HEBP2 PIN4 TMEM14A ARHGAP15 SHOC2 CBLN1 NAA38 RAN FTH1 RPL37 PIM3 NR4A1 RPL10A VEGFA SLC25A5 KIF1C GABARAP RNF187 EEF1A1 ARHGAP21 DIAPH2 TNS2 JUNB COL1A2 SLC25A6 SRSF2 CEBPZ GGT5 SSBP4 ADI1 HMGN3 NDUFA3 BST2 EGFR CALR TPM4 CCNL1 TNFRSF1A BRI3 CP RAB12 H2AZ2 ADAMTS9 TOMM7 CAPN7 HMGB2 NENF DHRS7 SBSPON FAM177A1 RPS16 IFI16 SRSF10 TUT4 MGP ARF4 ATOH8 POLR2L ANAPC16 ACTG1 ID3 SSR2 NCALD BLVRB TMA7 GLRX5 SASH1 CITED4 SPTAN1 PLCXD3 IER2 RPL37A IRF2BP2 OSBPL8 SPRY2 FST CTDSPL SNCG FABP4 EIF5A WTIP B3GNT2 RHOQ ATP5IF1 MT-ND6 NBL1 APBB2 DHX36 ZNF580 PPP2CB LAPTM4B RPS19 ACBD3 S100A6 RTRAF FBXW11 RNF19A RPL13A EIF3E RANBP1 YWHAZ LARP7 RPL7 PCGF5 TSC22D1 RPSA PSMB1 RBMS3 ZNF503 CYP20A1 NFKBIA SET S100A11 GADD45B ZRANB2 PPA1 RXRA GNAS NME4 TCEAL4 MT-ND5 MAFB NUPR1 RHOB ZFP36L2 OGN DDAH2 QKI KDELR2 RPL35A ELOB CTSD EPB41L2 LMO4 GNG11 HP1BP3 TM9SF2 PSMA3 CYB5R3 RPL3 RPL31 RASL11A CEBPD RAB14 TPM2 HMOX2 EMP3 RBM39 CRIP2 AGT RPL18A COL4A2 GLRX RAMP1 YWHAH WASHC1 TMED9 SNTA1 SDF4 VDAC2 RBPMS2 PPDPF RHOA HNRNPA1 SRP14 LDHB ATP5ME ANGPT1 KLHL23 PDIA6 CFD CALM1 FLNA TIMP1 VPS4B PTMS CWF19L2 SLC38A2 ATP5F1E UBE2M CFDP1 NCKAP5 COXFA4L2 RPL22L1 BCAM TM9SF3 RARRES2 MAP2K2 ITGB1 CD81 HES4 HSP90B1 NDN TSR3 FHL1 BCL7C PET100 SAV1 HCFC1R1 TBC1D1 COX17 HMGB1 PCOLCE TRA2B MYLIP REX1BD RPL14 CD302 MIGA1 H1-4 EEF2 PSMD7 EIF4A1 EFEMP1 TMEM38B SON DUSP1 PSMA4 UQCRH B2M IQGAP1 PHLDA2 COL14A1
Column: mmc7.xlsx-Microvasculture_ASC_DESC-Microvasculture_ASC_DESC_the_DEGs_between_ASC_and_DESC_Microvasculatures

Genes (792): SH3BP5 RAB7A FES ASAH1 SEC14L1 ARF1 M6PR FCER1A RER1 SMIM3 BCL2 TET2 ATP5F1D RAB1A CTSD ACP5 LCP1 FCGBP RAP2B NDRG2 TSNAX NEDD8 SERTAD1 IL18 TMSB10 PARK7 ADM RASSF4 MT-ND3 OSTC PSMB1 TMIGD3 ITPR2 PRCP GK RACK1 FAH APLP2 RPLP2 MEF2A AKR1B1 GHITM LGALS3 MIF RAB9A IFIT1 RPS7 NQO2 ARL6IP1 EIF3D KRTCAP2 UPF2 LGALS9 RNF130 LILRB2 ST3GAL6 C1orf54 SDC3 NRIP1 VAT1 SUCNR1 CHCHD2 EPN1 PIK3IP1 HTATIP2 C1QB HSD17B4 NPL LAMP1 SSR2 LGALS3BP ANTKMT TSPAN33 MAFB FILIP1L PMAIP1 PITHD1 HLA-B VMP1 CLCN7 CEBPB ALDH9A1 RTRAF SNX27 HCST KCNAB2 JPT1 PTMA DDRGK1 DDX21 LEPROT PTPRA EPHX1 FBXW11 ANXA4 PTPRE GM2A ACSL1 RPL37A ADAMTS2 FAU ZYX CALU BTF3L4 ABCA1 EFHD2 SLC43A2 RPSA RCAN1 AKR1A1 DYNC1I2 HSPE1 RPL35A TBC1D16 OGFRL1 CD163 ELL2 SMPDL3A DIAPH1 HSD17B14 CTDNEP1 ARHGAP10 RPL15 TMEM37 TNFAIP2 GNPDA1 BAIAP2 VAPA CEBPA GPR137B FGL2 LMNA ARLN EMC7 ATP6AP1 TPD52L2 GUSB RAC2 STK38L SGK3 MAN1A1 CCL3L1 TPT1 FRMD4B SRM HLA-DRB1 SLC1A3 PGK1 DERA DDX3Y CRYL1 MEF2C VEGFA CHID1 ETFB PEBP1 FMNL3 GIMAP1 RPL12 RPL23A PNRC1 TMEM59 LRPAP1 NECAP2 PID1 C3 LUC7L CORO1B ANXA7 TSPAN4 COXFA4 UBE2S CYBC1 NAMPT LST1 HNMT DBI MERTK ORMDL1 SF3B5 YWHAQ ABHD3 H4C3 ARPC1B TUFM KCNMA1 POMP SLC18B1 PLA2G15 EPB41L2 IL1B STK38 RTN3 CHURC1 CRIP1 ETS2 NLRP1 CREG1 ZMYND15 UCP2 TMBIM1 DNASE2 ERP29 PLD3 GAS2L3 SDC2 FUCA1 RNH1 GMPR2 RHEB CLTB GNAS RPL34 THBS1 MTCH1 OSTF1 NICOL1 MNDA CLEC5A IRF2BP2 CALR OAZ1 CLK1 ZNF706 CDK6 IDH2 RPL31 S100A8 ORAI3 NSUN6 RTN1 BRK1 SLCO2B1 LAPTM4A ATP6V1F PRMT2 SMS MS4A7 COX7A2L CALM3 HDAC9 SERPINB6 HSPB1 EEF2 PRDX3 COLEC12 FKBP8 TAF10 ARL4C PSMB8 PTPRC TXNL1 H2AJ TIMP2 MAMDC2 RPS16 CTSZ TSPO SEC61B NCF2 HMOX1 ATP8B4 TSTD1 SIGLEC10 PABPC1 EIF3G FNIP2 PDK4 DAGLB DDX50 MT-ATP8 ARHGAP6 NIBAN1 H1-4 PLTP MGAT1 RPL23 HEXIM1 WASHC1 IGF1 PTMS APH1A ME1 TCN2 TOMM20 SLC8A1 AGPAT2 WBP1L HBEGF COX17 DDX17 S100A11 FGR ABHD5 FCER1G RPS21 SERPINF1 AKT1 CLTA SOD2 P2RY13 RPL41 TPI1 P2RX4 SOCS3 SERP1 APOE SLA BTF3 UNC93B1 MT-CO3 SLC7A7 P4HB DPYSL2 RAP1A RPS8 RPL13 CHMP3 HAMP CXCL12 IGSF21 RUNX1 CYBA ARL8A MRPS15 THEMIS2 CARD16 LIPA PDGFB ATP5MC3 RPL8 USP53 RPL39 SAP18 NUPR1 CXCR4 RNPEPL1 IRF8 RHOA SPRED1 SLC25A5 ADI1 PLIN2 RPS6KA3 AP2M1 RPS29 HLA-E MGST2 BASP1 SARAF SYNE1 HSD17B12 SLC4A7 RPL11 ALDH2 RPS10 YWHAH MT-CO2 STX2 HCK SAMHD1 YME1L1 SLC12A5 HSPA1B HLA-DQB1 AFF1 MAF RBM6 VSIG4 HEXB BLNK TMED9 RPL9 ATP5F1E RPS17 PFN1 ZFAND6 OTOA NUDT16 ATP5F1B APOC1 ARHGAP5 RPS27A TRIR GSN LY6E FTL CHCHD10 HACD4 TYROBP EGFL7 IRAK1 AHNAK SAT2 COX14 PSMD11 FKBP5 POLR2A CREB5 ENO1 FCGRT GIMAP4 RPL38 NEU1 POLR1F FTH1 FAM20A SLC25A6 RPL4 APP RND3 LAT2 HLA-C LILRB4 SNX3 RPLP1 SULT1A1 PEA15 NDUFC2 LPAR6 RPN2 MYDGF TMA7 RPL6 RPL22 SLC39A1 RPS20 TTYH3 GSTO1 SCPEP1 MT-ND1 MT-ATP6 TNS3 UBE2V1 PMP22 UQCRFS1 CNDP2 ERGIC1 SPCS1 CHMP1B H2AZ1 GPNMB UQCRC2 SDCBP B3GNT5 AGTRAP ZRANB2 RAP1B ACAA2 RB1 LYZ HADHB RPS25 S100A9 PRDX1 BATF3 CPED1 NPTN HEBP1 SEC62 SCD ADAM28 CCR1 DRAM2 FCGR3A SPTSSA PPIA RAC1 BNIP3L RPS13 RPL17 HAVCR2 DYNLT1 STK17B FDPS NOP10 RPS15A SCP2 HLA-DQA1 ALCAM TPM4 CNIH4 RPL37 LAP3 ABHD12 EIF3F CTCF EGR1 APMAP HNRNPDL PFDN5 TECR ABCG1 CEBPD RPS9 RPL32 TBC1D14 SCN1B CKLF SELENOF BANF1 PAK1 FKBP1A VAMP8 SLC25A3 RPS24 IDH1 MAP1LC3B CD37 TYMP ALYREF SPECC1 SOX4 LYSET LAMTOR1 EIF3E AMDHD2 EIF4A1 HSPA8 SEC11A COMMD6 TCOF1 SQOR PYGL CD14 RNASE6 ADORA3 MID1IP1 CXCL3 CR1 TIMM8B IGBP1 CSDE1 NDUFB5 SLC16A3 HCLS1 LAMP2 ACBD3 NUCB1 PFKFB3 SLC3A2 SLC16A10 IDI1 SLC35F6 H3-3A LITAF ATP6V1D AP2S1 RPL30 UBXN1 RAB20 MT-CO1 CCND1 ID2 PLEKHO1 METTL9 CD74 DHRS3 SYAP1 FOLR2 NTAN1 ADH5 ANP32B EIF4A3 KRT10 NFKBIZ PSME1 LTAP1 MACROH2A1 RAB5C PPT1 TMEM70 ENG SENP6 EIF5A DAD1 CERT1 WIPI1 SAT1 ACP2 TRAPPC1 MYL12A RHOC HPGDS RAB5IF SPTLC2 MPP1 PFKL CCND2 HSD17B11 PRP4K ITGA4 RPL24 MT-ND4L PON2 NMRK1 FMNL2 SON LDHA PABPC4 TNFRSF1A LAPTM5 UQCRB SYT11 GAPT MGAT4A EIF4B INTS6 KDM6B HEBP2 MT-ND4 SFT2D1 ID3 CPM HLA-F TALDO1 CTSB SHMT1 CD59 CSTB RHOB RBP7 TPP1 CAPN1 OLFML2B SERPINB1 RAB13 CD28 ROMO1 RASGEF1B RPL3 MRPL28 RPL36A TMPO AIF1 GPRIN3 LDHB RAPH1 SELENOT EVI2B PLEKHB2 WBP2 LIMD2 ATP1B3 LPCAT2 NPC2 MRPL14 GTF3C6 STOM PLCG2 SUMO2 ADPGK WDR70 LY96 MKNK2 ADIPOR1 GLUL C1QA BRI3 IL16 FYB1 MRFAP1 TMSB4X RSRC2 ZNF331 ATRAID TUBB4B HLA-A PEPD GAA ATF4 CSK CCNI B2M IFIT3 RPL29 GRINA IL2RA CPVL OS9 TXN ATP6V0D1 SLC11A1 ATP5MJ GLB1 CD58 RPS26 OFD1 GET3 MS4A4A ATP6V0E1 CCL13 SDHC NOP53 APRT TKT RPS2 C6orf62 C2 CCL3 MT-CYB CD53 GLA SLCO3A1 RBM3 RNASE1 TSC22D3 CD81 LGMN ATP5F1C PSMA3 PPP1R14B EIF1 ALDH1A1 PCGF5 BLVRB TSPAN14 HLA-DPA1 ATP6V1C1 NFIC LAMTOR5 SIGLEC1 CD63 RPS6 IFIT2 DPP7 SHTN1 ECH1 UBC P2RY14 ACAA1 NCF1 C1QC MSRB2 HEXA TRA2B MCOLN1 RNF13 PSMB7 CD68 HNRNPF CIRBP PLD4 GLMP NANS ATP6V1G1 NPM1 SNX5 PSMG2 RNASE2 DIAPH2 EIF4A2 GPX3 LMO2 F13A1 SLC31A2 PRXL2A C1orf162 MS4A6A ABL2 RNASET2 RPS23 TMEM176B GCA CTSL NDFIP1 GSTK1 CHPT1 RGS2 COLGALT1 ATP6AP2 CTSS MMD TMEM147 GRN CX3CR1 UBE2D3 NINJ1 ATP6V0B NENF HNRNPAB YBX1 CYTL1 PSAP TMBIM6 PLXND1 HLA-DPB1 RPS27 SLC38A10 MT-ND2 EML4 MARCO
Column: mmc7.xlsx-MP_ASC_DESC-MP_ASC_DESC_the_DEGs_between_ASC_and_DESC_Macrophages

Genes (41): FBXO32 JMJD1C CDH13 TWIST1 JAG1 TBC1D16 ANO1 ENPP2 ANGPT1 ZBTB20 FHL1 ABCC9 HAS2 ELN LPAR1 COL6A3 PRDM6 RERG LMCD1 WWP2 COPRS GATA2 CDKN1A ARID5B C12orf75 KCNMB1 SVIL SPSB1 CD68 ALDH2 HAND2 AIG1 FBN1 GDF7 COL21A1 THSD4 HMCN1 PDLIM5 ACTN4 OSR1 ZEB2
Column: mmc8.xlsx-Sheet1-Unnamed_1

Genes (13): CALCRL THSD7A MAP3K11 TIMP3 RPS7 RPL10 ANKRD29 RPL27A ARHGAP21 SHE REST C1R MAT2A
Column: mmc9.xlsx-carca_gwas_gene-Table_S8_Differentially_expressed_CAD_GWAS_genes_related_to_Figure_6

Genes (5): THSD7A CCNL1 CALCRL FOXC1 HSD17B12
Column: mmc9.xlsx-carca_gwas_gene-Unnamed_1

Genes (43): TWIST1 TCTA CD109 POLR2B TIMP3 DHX36 PSD3 RPS7 INTS10 HERPUD1 RPL10 TCF21 PPCS VEGFA CALCRL SNF8 SNRPD2 NME7 INO80 SRBD1 CAMSAP2 TIMM17A COL6A3 PCIF1 TFAM FIGN CYB5B TAF6 SRFBP1 CORO1C RAB23 DNAJC13 SMUG1 SAMM50 CDC123 COG2 MRM2 SAYSD1 RPL27A SKI DDX59 GDPD5 UFL1
Column: mmc9.xlsx-carca_gwas_gene-Unnamed_2

Genes (8): FHL1 RBPMS2 DSTN ITGB1BP1 APOC1 SNF8 HSD17B12 TCF21
Column: mmc9.xlsx-carca_gwas_gene-Unnamed_4

Genes (23): APOC1 ITGB1BP1 TRIB1 CORO1C INO80 RPL27A SNRPD2 PSD3 TRAF1 TIMM17A CCNL1 MAT2A SERPINA1 RPS6KA1 HERPUD1 FHL3 RPS7 CDC123 SNF8 NFAT5 CD109 DHX36 MAP1S
Column: mmc9.xlsx-carca_gwas_gene-Unnamed_5

Genes (27): DYM ITGB1BP1 RPS7 APOC1 DSTN SNRPD2 TCF21 LAYN CAMSAP2 INTS10 SRFBP1 CALCRL TFAM RAB23 FHL3 RPL10 C1R FHL1 FOXC1 CRTAC1 RBPMS2 TIMP3 STN1 HSD17B12 SEMA3C UFL1 IFI35
Column: mmc9.xlsx-carca_gwas_gene-Unnamed_6

Genes (276): CD81 CLU CALM1 NES CRIP2 ITLN1 CP ELN PPP1R14A ID1 ARL6IP5 DEPP1 BMP4 LIMCH1 CD99 ABI3BP APOL3 JAG1 CYP1A1 RBP7 PLVAP PSME1 NENF ASRGL1 CDC42EP5 SOCS3 CCND1 LMO2 DKK2 SLC5A3 ARL6IP1 STAT1 ETS2 IFI6 YBX1 TAF10 GIMAP6 GDF7 IER3 FHL1 GJA4 ACKR1 SDF4 IL33 ST8SIA6 INSIG1 ADIRF NME3 NHERF2 CALM2 RPS26 HCFC1R1 ANGPT2 MMRN1 HLA-E PPP1CB GAS6 CAVIN2 DUSP23 DUSP1 CRIM1 C1S MT-ND1 CCL23 EMP3 FBLN2 CDH23 GNG5 KLF9 CRTAC1 EPB41L3 HIPK3 BST2 HLA-DRB1 NTN4 KLF3 LTBP4 OGN UPP1 SLC39A14 SNCA NPDC1 HLA-DRB5 POU4F1 PXDC1 CDA GBP1 CCDC80 MYL9 CSF3 IRAK3 CD151 RAMP2 CAV2 B3GALNT1 C1QTNF1 PNRC1 FILIP1L NRGN PREX2 MT2A PCMTD1 MALL NR4A2 B2M S100A4 PTGS1 SNTB2 PCDH17 SGK1 HSP90B1 ANXA2 CCSER2 LMCD1 HEG1 LRRC32 KRT10 PSME2 HMCN1 CST3 VIM IFI44L CYP4X1 LYL1 PAPSS2 GIMAP8 GBP4 ITGA5 EIF1AY CREB5 TSTD1 BTG1 CD93 SLCO4A1 FOS DOCK9 PTMS NAMPT IL11RA ZBTB16 CPE HLA-DRA LIMA1 NRG1 GGT5 SELP PHACTR2 EMP2 RPS4Y1 PTPRB GNAS RBP1 SOD2 RAC1 SCX LYPD2 MYCBP2 SERPINE2 MDK GPX3 IGFBP2 STK38L NUAK1 LTBP3 KCTD12 RALGAPA2 CD59 MYL6 PLXNA4 CYBRD1 RAB13 NDRG4 S100A10 ADGRG1 LTC4S SELENOW CYP1B1 S100A6 CAVIN1 ADAMTS9 TIMP1 A2M BCAM CLTB FGL2 CXXC5 C19orf33 KLRD1 RPS2 FN1 SERF2 HRCT1 TUBA1B MT-CO3 FUT8 CPXM2 ESAM GALNT15 NUPR1 RNASE1 DHRS3 RPGR LRRC8A PSIP1 RSRP1 TMEM47 PLAAT4 MRPS6 ATP5F1D DAD1 SQSTM1 ARHGAP18 BACE2 MT1X SLC7A2 GJA5 THBS1 LGALS1 CAV1 SOX18 NUCB2 PROCR FKBP5 OMD KLF2 TTC3 WDR83OS CD74 SHISA3 RAMP3 CARD16 AGTRAP DDX3Y PRDX2 UBB FLT1 H4C3 IFI27 CRYAB THEM6 NR4A1 CTNNAL1 ENG TSC22D1 CALD1 BRI3 GIMAP7 MT1E SMAD6 ICAM1 ITM2A FTH1 MRTFB TSPAN2 CTSZ CSRP1 EXT1 PPDPF PPM1L CHCHD10 CALCRL DYNLL1 PLTP OST4 ZFP36 SORBS2 PDE3A FAM107B VAMP5 DKK3 ABL2 SULF1 SELL PLAT IGFBP7 TNFRSF12A
Column: mmc10.xlsx-EC2-EC2_Endothelial_subcluster_2

Genes (171): PCOLCE2 NSMCE4A COL14A1 NQO1 CFD MARCKS CLEC3B FMO2 AKR1C1 PLCG2 TUBB LSP1 ACKR3 CAVIN3 GPX3 ADH1B ELL2 CPXM2 CPQ PLIN2 GAP43 FHL1 GCHFR MXRA5 OSR1 TM4SF1 LTC4S NEXN EPB41L2 PDK4 IGFBP2 DPYSL3 COL4A2 SPTBN1 COLEC12 SEMA3C GLIPR2 PTX3 MYH10 C1QTNF3 MMP23B ZBTB16 LIMA1 GGT5 ITIH5 TUBA1A ANGPTL4 HCFC1R1 THG1L PDLIM7 GADD45A THY1 IL32 BHLHE41 TSC22D1 LAMA2 KLF9 CRIP1 FILIP1L CEBPD SSPN APP FBXO32 MT1X EMP3 IGFBP3 SVIL FBLN1 ARID5B SLC39A14 SAT1 TXNRD1 PCOLCE GLRX RGS3 DDIT4 LGALS1 CD99 RASD1 LRRC17 SELENOW MT1E MFAP4 FGL2 GALNT15 CD34 TSHZ2 LXN MSX1 RARRES2 CCL2 TCEAL4 ASPN BTG2 FGF18 FBN1 AKR1C2 DYNLL1 SERPINE2 MYADM CRABP2 TFPI2 F10 PTMS GPNMB MT2A PHPT1 S100A10 TNFRSF12A PPP1R14B TUBA1B EIF1AY PPDPF TSC22D3 S100A4 ZFAND5 TTC3 SFRP4 FKBP5 GLUL CP RPS4Y1 ITGA10 C1QTNF1 FAHD2A LRRN4CL NNMT TNXB NAMPT PI16 CCDC80 C16orf89 CD248 MAOA SOD2 HTRA3 RPS4X MT1A TPPP3 DEPP1 LUM CES1 IFITM3 GADD45B IFI27 ATG4C TIMP4 PRSS23 C12orf75 MT1M LAMA4 C17orf58 RPS26 AKAP12 KDELR3 DDAH2 CYP1B1 ABI3BP RRBP1 SFRP2 CRLF1 STEAP4 C3 A2M CTSC DDX3Y IGFBP5 FN1 FTH1 VCAN BHLHE40
Column: mmc10.xlsx-FB-FB_Fibroblast

Genes (117): ENO1 C12orf75 CCN5 CCN1 COL6A3 CD74 AUH LDHA BST2 JUND CP LHFPL6 LMCD1 SSPN PRSS23 RGS5 CRIM1 DCN ADAMTS1 C1QTNF1 BNIP3 TNFRSF11B DPCD TFPI2 LUM COL1A2 CD99 MYH11 DDX3Y GIPC1 IFITM3 FMO2 COMMD6 MT1M IL32 SORBS2 ADRA2C FKBP5 S100A10 ZBTB16 TIMP4 EIF1AY VCAN HLA-DRB1 RHOB CLMP RERGL TNFAIP6 HSPB7 CNN1 ISYNA1 CES1 GLRX MYH10 OGN ASPN TSC22D3 CRIP1 CCDC3 HES4 COL1A1 PLS3 KLF9 MXRA8 FOXS1 NNMT POMT1 ACTC1 TINAGL1 FOS RPS4Y1 ALCAM ACTA2 ANGPTL4 GLUL CEBPD FBLN1 GEM THBS2 KRT17 MFAP4 APOE MYL9 RPS26 STEAP4 ADIRF MT1E SFRP4 GJA1 DEPP1 HLA-DRA PDK4 SUGCT MIF RBM3 DYNLL1 VEGFA COL8A1 MT2A MT1X CRLF1 CCDC80 HCFC1R1 RASSF3 ERRFI1 PCOLCE2 GRWD1 TUBA1B ITGBL1 VIM SRP54 FBXO32 CYFIP2 TNC CCND1 SRGN KRT7
Column: mmc10.xlsx-SMC-SMC_Smooth_Muscle_cells

Genes (165): CD163 DDAH2 CYTIP HLA-C SGK1 HES1 FTH1 TOR3A RHEX CD83 EIF1AY CXCL16 CD3D CREM VWA5A GATA2 RGCC IL33R IER3 PSAP ATP6V1F FTL SAT1 ICAM3 H1-10 RPS4X LPCAT2 LTB HLA-DRB1 MT2A NTM ABCA1 ZNF331 EVL CPM NKG7 MLPH PLAUR SLC45A3 AREG SQSTM1 MAFB FKBP11 IL32 TPSAB1 ARHGAP18 CD7 LTC4S ANXA1 MS4A2 RPS26 ASAH1 ALDH1A1 CD44 C1QB ATF3 LSP1 CORO1A CTSD SFRP5 HCST KIT GZMK KLRD1 RGS1 IL2RG CAST LCK ACAP1 RPS4Y1 KLRB1 LAPTM5 DDIT4 MSRA PLIN2 CLU HLA-DPA1 DDX3Y CD68 LITAF NCOR2 FOXP1 GIMAP7 ZEB2 TMEM176B HLA-DRA C1QA FKBP5 GZMA PLCG2 CTSB FCER1G GPNMB HLA-F IL7R LAPTM4A SLC2A3 CAVIN2 LYZ MAOB LMO4 HDC ALOX5 ISG20 DST FOSB HLA-DQA1 FCER1A BTK B2M TNFRSF12A HLA-A CSTB CD3E TUBA4A C1QC FCGR2A SELENOP BMP2K MT1E ACSL4 CD2 PLTP RAB32 XCL2 RPL37A RGS13 TPSB2 BRI3 HIF1A PMEPA1 FABP5 SOX4 SMAP2 TYROBP CLPTM1L ALOX5AP SDF2L1 CD82 CAPG HPGDS GPX4 SLC18A2 RGS10 MT1M CPA3 TBC1D10C RGS2 XCL1 SAMSN1 CEBPB RNF130 S100A11 TAGLN2 HLA-DPB1 IL18 BHLHE40 CCL5 PRDM1 SDCBP CD3G STX3 PTMA GPR65 GLUL
Column: mmc10.xlsx-Lym-Lym_Lymphocytes

Genes (199): HSP90B1 CH25H GADD45B CXCL2 FKBP2 PDK4 ME2 TXN DUSP2 HLA-DRB5 RGS1 ATP5MC3 ANXA1 BTG1 GAPDH PDIA3 CALR SGK1 ATF3 OSTC CREM SULT1A1 SDS HLA-DRB1 PPIA NDUFS6 S100A8 DNAJB11 PKM IFI27 UPP1 PLCG2 FAH UQCC5 FKBP5 RNASE2 FN1 IGSF6 EIF5A RGS2 MIF PSMA3 CANX SEC61B DDX3Y ITM2B PGAM1 COX7B S100A6 PLIN2 SDF2L1 PRDX1 HLA-DQB1 PGK1 CCR1 ANXA2 S100A9 CD9 CALM3 EMP1 PGD CFD IDH1 TALDO1 SEC61G ZNF331 CCL2 LAP3 LTC4S SPARCL1 SPP1 TIMM8B CD93 CD83 ACSL1 TMEM176B S100A10 IL1R2 BLVRB ZFP36L2 POLR2L PIM1 CXCL16 CD74 HSPE1 ABCA1 SLC40A1 PSMA7 CXCR4 HLA-DRA HYOU1 CTSL IFIT2 SEC11C RPN1 HLA-DMB ARL4C SLC39A8 SLA EIF1AX LHFPL2 IFIT3 CCDC152 CORO1A AGFG1 S100A4 TPM3 FABP5 POMP TSPO HLA-DMA PNRC1 CYCS S100B GTF3C6 TUBA1C NME1 SH3BGRL3 P2RY14 CNIH4 MARCO PDIA4 MGP RBM3 TXNDC17 SLC39A1 TUBB NAA38 ANPEP SIGLEC10 LMNA THBS1 MT-ND4 CCL18 SLC16A3 CD163 RPS26 CTSB ENO1 HLA-DQA1 MAN1A1 RPS4Y1 FCER1A TIMP1 MT2A ARHGDIA FPR1 DDX21 GLRX CHMP1B DNAJC3 SELENOP DUSP6 TMIGD3 GLIPR2 GSTO1 LDHA ALCAM C1orf162 GLUL SLC11A1 EMP3 ISOC2 RPL22L1 NR4A2 HSPA5 LGALS1 VSIG4 PDIA6 AP2S1 NR4A1 A2M PLEC EIF1AY ACP5 CXCL1 FLNA ALOX5AP SLIRP P4HB MAMDC2 TCN2 HLA-DPA1 DUSP1 JUNB PMP22 APOE TNFRSF11A MT1X HMOX1 CLTA LGMN CEBPD VCAN HLA-DPB1 PPIB SPCS3 APOC1 MANF
Column: mmc10.xlsx-MP-MP_Macrophages

Genes (191): FKBP1A CAP1 COL1A1 SORBS2 GPX3 TPM2 PDK4 RAN RPSA MRGPRF APOE HSPA1B ANXA6 POMP PPIA PLCG2 TIMP3 PIKFYVE EIF1AX TMEM176A NDRG2 MT1G SEC61G FHL2 PSMB1 CYCS IGFBP6 EIF5A PDIA3 COX7B MDH2 PTP4A3 MT1X DEPP1 ACTB PGAM1 POLR2L PSMB3 NAA10 PDIA6 NDUFS2 MORF4L2 ANXA2 PRDX1 AXL COL18A1 ATP5F1E EIF4A1 TIMP4 NDUFV2 CALU SRGN GSTP1 LPP FTH1 FAM241A PLPP1 NAMPT ADH1B TPM4 RPL22L1 ROMO1 SEC61B RBM3 NME1 GAPDH SERPINF1 STOM SLC25A5 KLF9 LDHA COL6A2 PPIB CCL2 TMEM176B HMOX2 SUSD2 ECRG4 UQCR11 PGK1 APRT ELOB COL4A2 ATP5F1B RPS2 GJA4 LDHB GLUL TCEAL4 ARHGDIA CALR ATP5MK HES4 ARPC2 RPS26 HLA-C SLC7A2 TSC22D3 HIGD1A AP2S1 EFHD1 B2M DDX3Y RPS4X SPARC FN1 HSP90B1 MT1E CRLF1 MT1F S100A4 MT1M TIMP1 EIF1AY RPS10 SMIM3 FABP4 FMO2 ID3 ANGPTL4 C1R MYC H1-10 NDUFB11 MTUS1 FKBP5 COL4A1 PPP1CB TAGLN CST3 JUND HSPE1 VDAC1 EDNRB H2AJ C1QTNF1 MT1A CRISPLD2 HSPB6 TP53I11 CEBPD MT2A HSPA8 TPI1 RPS4Y1 MIF RPL36A C1S MAP1B COL1A2 UBC CFL1 CYB5R3 RPN2 GPAT2 ADAMTS9 RPLP0 CBLN1 DDIT4 FTL IFITM3 ANGPTL1 P4HB IGFBP4 LMCD1 TSHZ1 CCT8 CPM ENO1 NNMT CXCL12 FBXO30 HLA-A CTSD ZBTB16 SPARCL1 RPL39 GGT5 SLC25A3 SMARCD3 HSPA5 HSPA1A MAOA GSN RAB13 KDELR2 GLRX SAMHD1 PCOLCE MICOS13 S1PR3
Column: mmc10.xlsx-Microvasculature-Unnamed_0

Paper: PMC12802643 (part 2 of 3)
